Paper: PMC9114065
Source: Rummagene, which extracts columns of genes from supplementary tables. Genes are given as human symbols even where the study used another organism, and not in the table's order.

Column: 432_2021_Article_3812.nxml--Gene_symbol
Caption: could validate Fra-2 mediated upregulation for ADRM1, GALNT11, BABAM1, ESAM, LGALS1, and CTTN (Table **5**)  Validation of microarray results by qRT-PCR of selected genesFCADRM1GALNT11BABAM1ESAMLGALS1MTA2B4GALT6CTTNSRGN
Genes (9): ADRM1, B4GALT6, BABAM1, CTTN, ESAM, GALNT11, LGALS1, MTA2, SRGN
